Paper: PMC10859382 (part 2 of 2)
Gene lists read by software from the paper's tables and supplementary files (Rummagene). Names were converted to human gene symbols, whatever the organism studied; row order is not kept.

Column: 41392_2024_1740_MOESM3_ESM.pdf-38-ZNF320
Genes (43): AIP, CD99, CDNF, CIDEC, COMMD6, CRY2, EPM2AIP1, ETFDH, FBXL17, FOXC1, HAVCR1, ITM2C, KDM4C, L3MBTL3, LCN2, LIPK, MAP7, MED12, MRAP2, MTA3, NUCB1, OASL, OSBPL5, PRSS23, RRAGB, RUSC2, SACK1E, SLC11A2, ST6GALNAC6, STX12, TBC1D19, TBC1D3G, TLR1, TRIM56, TRIO, USP32, VPS13D, ZBTB35, ZNF222, ZNF227, ZNF654, ZNF836, ZRANB1

Column: 41392_2024_1740_MOESM3_ESM.pdf-39-NR1H3
Genes (48): AAMDC, AKR1B15, ANKRD20A1, BCKDHB, C1QTNF6, CD99, CLN5, DUSP16, EAPP, FBXO46, FCHO1, GALK1, GLMP, GLYCTK, HBB, HOMEZ, IFNLR1, IL1RAP, IRF1, ISG20, KCNMB4, KIDINS220, LRIG2, MIMS2, MOV10, MYORG, NADSYN1, OGA, PDE8A, PJA1, PMP22, PTBP2, PTPRB, RASA4, RGCC, SLC44A1, TBC1D3, TBC1D3C, TBC1D3L, TFDP2, TP53I3, TRAF4, WFDC13, ZNF302, ZNF487, ZNF513, ZNF525, ZNF57

Column: 41392_2024_1740_MOESM3_ESM.pdf-40-CDHR3
Genes (47): ABCB11, ABCD3, ASCC1, BACE1, BAIAP2L1, BCL2L14, BCORL1, BIRC6, CACFD1, CHURC1, CILK1, ESYT2, FABP2, FAM53B, GNPTG, HCN3, HLA-B, IGSF8, IL1RAPL1, ITSN1, KLHL5, LIPE, LYST, MCCC1, MLXIP, ODAD1, ORAI2, PACSIN2, PLD2, RBMS1, RERE, RIN2, RPS6KC1, S100A13, SACK1G, SENP7, SH3BGRL, SLC44A3, SPATA7, STAT2, STX7, TAS2R13, TAS2R19, ZG16B, ZNF250, ZNF354B, ZNF426

Column: 41392_2024_1740_MOESM3_ESM.pdf-41-CTH
Genes (47): ADCY2, ANGPTL1, ANO10, ARG2, BCL2L14, C9orf72, CC2D1B, CCL23, CEMIP, CHIC2, DCUN1D4, DHRS13, DOCK1, HIBCH, HPCA, HYKK, ICA1, IDUA, IRF2BP2, MNT, MTFR1, MUC5B, MYO1F, NUDT7, OPALIN, PANK2, PLA2G10, PLEKHF2, POGZ, PPP3CB, RAB40B, SKAP1, SLC25A42, SLC39A13, SNAI1, SOAT1, TBC1D9, THBD, TRIM52, TUBAL3, VPS37A, ZFP90, ZNF17, ZNF211, ZNF443, ZNF721, ZNF780A

Column: 41392_2024_1740_MOESM3_ESM.pdf-42-DUSP10
Genes (29): BTBD8, CCDC191, CPEB2, CTSF, FAM219B, FLACC1, FZD7, GRN, HDAC6, LCE1A, LMTK3, LZTFL1, MPZL3, NAT2, PADI2, PLD1, PLEKHG5, PPP1R14D, PTK6, RAB43, SCGB3A2, SIRAL2, SLC38A9, SLC66A1, STPG4, STX17, TCP11L1, TM2D3, ZNF354A

Column: 41392_2024_1740_MOESM3_ESM.pdf-43-Gene_Symbol
Genes (47): ACAD11, ACSS2, ADGRG1, AK7, ALDH1L2, ALDOC, ASNS, ASS1, BCL6, BNIP3L, CHAC1, COL6A2, CREBRF, CTH, FAXDC2, FDFT1, GABARAPL1, HBP1, HERPUD1, HMGCS1, IDI1, INSIG1, ITGB4, JMY, KDM7A, KLHL24, LIPG, MSMO1, MVD, OPTN, PIM1, PNRC1, PTPA, SAT1, SLC2A14, SLC2A3, SLC43A1, STX3, TCP11L2, TM4SF19, TSC22D3, TUBE1, TXNIP, ULBP1, WIPI1, YPEL3, ZFP36

Column: 41392_2024_1740_MOESM3_ESM.pdf-44-YPEL2
Genes (47): ABCA7, ARHGEF2, ARL5B, BCKDHB, CA5B, CCNG2, CD55, CHPF, CLIP2, COL6A1, ELP2, EZH1, FBXL2, FGFR1OP2, GFPT1, H1-0, HDAC5, HLA-E, HSPA5, IDH1, IFRD1, LRP10, MXD1, PHGDH, PKD1L2, PNPLA3, PRND, RAB6B, SC5D, SEL1L3, SEMA3A, SERPINA3, SERPINF1, SLC17A5, SLC44A5, SLC50A1, TLCD2, TNFRSF10B, TSPAN1, TSPYL2, TTC39B, VAT1, VEGFA, WDR19, YPEL1, YPEL5, ZNF773

Column: 41392_2024_1740_MOESM3_ESM.pdf-45-TM4SF19-TCTEX1
Genes (46): AARS1, AKR1E2, AMN1, BKGD, C1orf52, CIRSR, CLCN6, CYP51A1, DHCR7, EGLN3, EGR1, FBXL20, GPR155, GSDMB, GSN, GUCA1B, HLA-F, LMBR1L, LRP1, LRRC3, MERTK, MOSPD2, NFE2L1, OGA, OGT, PCMTD1, PHF1, PHLDA2, PIK3C2A, PLD3, RBCK1, RIGI, RNASET2, RNF125, SEC24D, SERPINE1, SESN2, SGTB, SLC25A36, SQLE, TAS2R4, TENT5A, TGIF1, TMEM41B, TRIB3, ZNF555

Column: 41392_2024_1740_MOESM3_ESM.pdf-46-ZNF217
Genes (44): ABHD4, ATXN3, CALCOCO1, CCNI, COG5, DNAJB9, DYNC2LI1, FADS3, GABBR1, GGT1, GRB7, GRN, GTPBP2, HLA-A, HLA-B, IDS, KLF11, MAPT, MXI1, N4BP2L2, NEU1, NIBAN1, OTUD1, PABIR3, PDK1, PDP1, PJA2, PSAT1, RBM6, RHBDD2, RHOQ, RRAS, SPATA20, SQSTM1, TBC1D15, TIMM10B, TTC17, UBE2L6, WDFY2, ZBTB10, ZNF184, ZNF419, ZNF571, ZNF84

Column: 41392_2024_1740_MOESM3_ESM.pdf-47-MKNK2
Genes (45): ARHGEF2, BET1L, CARS1, CASTOR1, CD46, CD82, CEBPG, CLMN, DHRS7, EIF1, ELOVL7, FAM8A1, GBP2, GGT7, GKAP1, GRAMD1A, GSTM4, INPP4B, IST1, ITGA10, KLF6, KLHL15, LGALS3, MEF2D, NIPSNAP1, PALM2AKAP2, PDP2, PGPEP1, POLR3D, PRDX5, PRRC1, PSAP, PTCH1, QPCTL, SEL1L, TCEA1, TMEM154, TMEM167B, TNFSF15, TTBK2, UBE2H, VWA5A, ZFP36L1, ZNF160, ZNF382

Column: 41392_2024_1740_MOESM3_ESM.pdf-48-MFGE8
Genes (45): ATG2A, AUH, CACNB1, CALCOCO2, CBS, CCNG1, CLDN12, DDIT3, DDIT4, DEPP1, ERCC1, FSCN1, HEXA, HINT3, HLTF, IFITM1, INHBE, IRS2, LAMP2, MANBA, MTURN, NPC1, ORMDL3, OSGIN1, PALM2AKAP2, PIK3IP1, POLG2, POT1, PTAR1, RFTN2, RRAGD, SBF2, SIDT2, SLC29A4, SLC30A3, SLC49A4, SLC6A9, SUMF2, TBC1D20, TBL1X, TRANK1, TVP23B, WSB1, ZKSCAN1, ZNF345

Column: 41392_2024_1740_MOESM3_ESM.pdf-49-TM7SF2
Genes (46): ABCA5, ANKRA2, ATF4, BBS7, C9orf72, CACNA1A, CAMLG, CBS, CCNL1, CD68, COL6A3, DBP, DENND4C, DNASE1L1, DNASE2, EPB41, ERG28, F2RL2, FBXO27, GOLGA8R, IFIH1, IRS2, LIPA, MTMR3, NUPR1, OASL, ODF2L, PATJ, PCSK4, PHF21A, PHF3, PLPP5, PLTP, QSOX1, RAB6A, RPS6KA5, SARAF, SENP5, SLC7A5, SLC9A7, TAPBP, TAS2R3, TMEM120A, TMEM50B, TP53INP1, UNC5B

Column: 41392_2024_1740_MOESM3_ESM.pdf-50-VKORC1
Genes (46): ACSL4, ALDH6A1, ANO10, APOC1, AREG, ARFGAP3, ATP1A3, BLTP1, BTBD8, BTN3A2, CCDC102B, CCDC126, CCDC144A, CRYL1, CYBRD1, DHX58, DUSP11, ECH1, ERO1B, ERP29, FCHO2, FDPS, FEM1C, GOLGA8O, GPR137B, HEATR6, KDM1B, KREMEN1, MINDY2, NOL4L, NPIPA5, PALM, PBXIP1, PIK3C3, PPP3CA, PREPL, RIMKLB, RNMT, SERINC1, STXBP1, THRA, TMEM39A, TP53INP2, WBP2, ZKSCAN8, ZNF638

Column: 41392_2024_1740_MOESM3_ESM.pdf-51-ZNF83
Genes (43): AHI1, ALDH7A1, ATF6, CCDC91, CDH26, CDK7, CECR2, CEP57, DHRS1, EIF1B, FBXL4, FNBP4, GDAP2, HERC5, IFNGR2, IRF9, KIDINS220, LENG8, LONRF1, LYST, MAPK3, MTHFD2, NBR1, NR1D1, NR2C1, RBM26, SFN, SLC27A1, SLFN5, SNX30, SPRED3, SPRY1, STX2, TNNT1, TOM1, TSPAN33, TTC3, UBE2B, USP25, WARS1, WDTC1, XBP1, ZNF397

Column: 41392_2024_1740_MOESM3_ESM.pdf-52-NDUFA10
Genes (48): AGPAT4, ARMCX3, ATP9B, BET1, CBFA2T2, CCL5, CDON, CEP44, COP1, COPA, COQ10B, DDRGK1, DNAJC4, EIF2AK3, FOXK1, GLCCI1, HLA-G, HSPBAP1, IFT20, KCNG3, KDM5B, KDSR, KLF16, LRRC8D, LSS, LUC7L, MAGED1, MAP1LC3B2, MYO6, NAP1L1, NFKB2, NOTCH4, PANK3, PIKFYVE, PYGB, RASA4, RETSAT, RGS10, SCNN1A, SLC35D2, SLC39A7, TMEM38A, TRIM8, WDSUB1, ZFC3H1, ZNF383, ZNF391, ZNF841

Column: 41392_2024_1740_MOESM3_ESM.pdf-53-UHRF2
Genes (46): ACAT2, ADAM17, ADTRP, AGO3, AHNAK2, ANKRD10, CAPRIN2, CD47, CLIC4, COG7, CSNK1A1, DDX60L, ERBB3, FASN, GABARAP, GATAD1, GIPR, GLG1, GPT2, HSD3B7, JUNB, KATNBL1, KDM6B, LMBRD1, LPCAT4, MRC2, NDRG4, ORC4, OS9, PAQR5, PRKAB2, QPRT, RGL2, RSPH3, RUNX2, SCD, SLC26A11, SNX16, TBC1D3L, THBS3, TMEM135, TWF2, TXNDC16, USP32, USP9X, ZNF805

Column: 41392_2024_1740_MOESM3_ESM.pdf-54-PLBD1
Genes (45): AFTPH, AGRN, BST2, C19orf33, CBARP, CBX4, CLK1, CNNM2, CTDSP2, DOCK6, EEIG1, F11R, FBXO16, FBXO31, FIG4, H6PD, IKZF5, ITM2C, KDELR3, KIF1A, KLHL28, LGALS8, MAP4, MYO6, PCED1A, PIK3CA, PTP4A3, PTPRS, PYCR1, RBM33, RGL3, RHEBL1, RRAGC, TAS2R5, TBC1D5, TINF2, TMEM150A, TNFRSF9, TPP1, TSPAN31, UFD1, UFM1, WDR41, ZBTB41, ZNF630

Column: 41392_2024_1740_MOESM3_ESM.pdf-55-JAK1
Genes (45): ACP6, AGTPBP1, ANKRD42, ANTXR2, B2M, C1GALT1, CLIP4, COX8C, DENND11, ERICH1, EVI5, GOT1, GPR107, HKDC1, HMBOX1, HMGCR, IKBKB, ISCU, KIFAP3, MAGED2, NBEAL1, NEK7, NTAN1, NUB1, P2RX4, PALM2AKAP2, PHYH, PLEKHM3, PTK7, RIT1, RNF213, SLC14A2, SLC35A3, SREBF2, STPG1, TAS2R31, TPRG1, TTC39B, TTLL3, TTYH2, ZNF283, ZNF443, ZNF57, ZNF585A, ZXDA

Column: 41392_2024_1740_MOESM3_ESM.pdf-56-RAB11FIP1
Genes (47): ABHD12B, BCL2L11, BTAF1, C1RL, CATSPERG, CCDC136, DYM, ECHDC2, EMC2, ERLEC1, FBXL5, FBXO44, FBXW7, FSD1L, FUBP3, GOLGB1, HIVEP1, HSF2BP, IFNGR2, IGF2, IGF2R, ITGA3, KDM3A, LACTB, MAN2A1, METTL15, NAPB, NR4A1, PHYKPL, PNPLA8, PPP1R15A, PRPSAP1, RALGDS, SEC31A, SLC38A2, SNAPC2, STX7, TGFBR3, TM2D1, TMEM263, TRIM73, UBE2D1, VPS8, WIPI2, YIPF2, ZDHHC9, ZNF823

Column: 41392_2024_1740_MOESM3_ESM.pdf-57-PGM3
Genes (44): ARR3, BABAM2, BFSP1, CDH12, CHMP1B, CHP1, CPD, CYTH3, DBF4, DENND3, DRAM2, FHIP2A, GDI1, GNS, HOMER2, HSD17B13, IFIT1, KIAA1328, MAP1LC3B, MIMS2, MRPS10, MYSM1, NADSYN1, PARP14, POLD4, RAB33B, RNPC3, RPL12, RTN4R, SCPEP1, SHTN1, SKIC3, SP110, TK2, TMF1, TNFSF10, TRIM38, USP33, WDFY1, YWHAG, ZNF394, ZNF449, ZNF528, ZNF568

Column: 41392_2024_1740_MOESM3_ESM.pdf-58-MEIS3
Genes (46): AKR1A1, AKTIP, ATM, BRSK2, BRWD1, BTN3A3, CAT, CFAP45, COPB1, COX7A2L, ENGASE, EPAS1, EPS15, ETNK2, FCGRT, HSP90B1, INSIG2, KCNQ1, KIAA0319L, KIAA1958, KLF9, LPAR3, MCF2L2, MLF1, MTMR11, MYL12A, NPIPA2, NSMCE2, PAQR3, PBX2, PDXK, PLBD2, PRKRA, RAB18, RAB6C, RCAN1, RUSF1, SATB2, SLC16A13, SSBP2, TDRKH, TNKS2, TRIB2, UBE2E2, UBN2, YOD1

Column: 41392_2024_1740_MOESM3_ESM.pdf-59-MAN2A2
Genes (45): ANO8, APP, ARL1, BLVRB, BTD, CCDC28A, CEP120, CLEC4A, CTSA, DECR1, FBXO17, GALC, GCC2, GDPD1, HBEGF, IBTK, JDP2, JUP, LMAN1, LMBR1, LURAP1L, LZTFL1, MARK4, MCCC1, MED28, NPIPA1, NT5DC3, PEA15, PFKFB2, PLAUR, PPM1A, PRXL2A, RAB3B, SERINC2, SLC25A6, SLC3A2, SSH3, TRIP10, VAMP4, VPS13B, WASHC3, ZFP90, ZFYVE1, ZNF451, ZUP1

Column: 41392_2024_1740_MOESM3_ESM.pdf-60-ZNF461
Genes (48): ADAMTS17, AHCYL2, ALPK1, ANKZF1, B4GALNT3, BBS4, C18orf32, CAMK2N1, CYTH2, DDX60, DOC2A, EAF2, EBF3, EFNA1, EPB41L5, ERMP1, ESCO1, GOLGA6B, HCN1, HLA-C, ING4, KLHL7, L1CAM, LACC1, LONP1, MCEE, MIA2, MUC1, MYOF, NOXRED1, NTAQ1, P4HA2, PAQR6, PCK2, PLEKHA8, POLR2I, RABAC1, RICTOR, RLIM, SLC25A37, SPATS2L, TACC2, TBC1D23, TMEFF1, TMEM59L, VASH2, XPOT, ZNF385A

Column: 41392_2024_1740_MOESM3_ESM.pdf-61-RPS6KC1
Genes (43): ARRDC3, BLOC1S6, BORCS6, CAPG, CAPN5, CCN1, CEP95, ELFN1, EPRS1, FKBP10, GRTP1, HMGA1, HSDL1, IFNGR1, INO80B, ISG15, LGMN, METTL25B, MVK, NARF, NIPSNAP2, NPHP3, NPIPB5, NTNG2, NXPE3, PI4KA, PTPRH, RBL2, REEP2, RUFY2, SIRAL2, SLC16A2, SPAG9, SRP72, TANK, TP63, TRAF6, TRNAU1AP, TSPAN19, TTC39A, VPS13C, ZFAND3, ZMYM5

Column: 41392_2024_1740_MOESM3_ESM.pdf-62-SPATA7
Genes (43): BCAM, BTN2A2, CD46, CDKN1B, CFAP36, CSNK1E, CUL4A, DPY19L1, EPOR, GFPT2, ITSN2, JAK2, JMJD1C, KIF3C, KLK10, MED8, METTL22, MGAT5, NPIPA3, NPIPA8, PAM, PCGF5, PDE10A, PMS1, POFUT3, PSEN1, RB1CC1, RNF146, RNF168, RPL22L1, RPL30, SLC1A5, SLCO2A1, SPRY2, SSPN, TCEAL1, TMEM87B, TRIM62, TSGA10IP, TYW5, ZMYM2, ZNF460, ZSCAN9

Column: 41392_2024_1740_MOESM3_ESM.pdf-63-ATP8B1
Genes (43): ANK2, ANKRD36, APBB2, ATP6V1E1, BSDC1, BTN3A1, CIRBP, CLYBL, CREBL2, DMXL2, DNAAF9, DNAI1, EPS8L2, FBXO8, FTH1, FTL, GTPBP1, HELZ2, KCTD7, MICB, MLXIPL, MYEF2, NATD1, ORAI3, PDXDC1, PGRMC1, PLAG1, PLEKHA1, RHOT1, SAMD8, SEMA6C, SIL1, SLC25A6, SLC4A7, STARD9, TMEM106B, TMEM81, TTC23, VPS8, ZFAND6, ZNF146, ZNF155, ZNRF2

Column: 41392_2024_1740_MOESM3_ESM.pdf-64-SRGAP3
Genes (47): AASDH, APBB2, BMF, C11orf71, C3orf38, CASP9, CERCAM, COG6, CYSTM1, DENND10, DPYD, EFEMP2, FGD6, GDF15, GNA13, HSD17B7, HSPA13, ING5, ITPR3, KCNJ11, KIF13B, LAMC1, LNPEP, MDM4, MEF2A, MGAT4B, MOAP1, NBPF15, NFIL3, NISCH, NR2F1, PCCB, PIP4K2A, SAMTOR, SCARB2, SIM2, SLC39A11, SRGN, SSX3, SUGP2, TBC1D3, TEAD2, TGDS, TRIM23, WDFY3, XRN1, ZNF706

Column: 41392_2024_1740_MOESM3_ESM.pdf-65-CMBL
Genes (45): BBS2, CACNB3, CD1D, CMTM3, CRIPT, CSNK1G3, CUX1, ECM1, EID3, ETFRF1, FAM161A, FBXO6, FGFR4, GOLT1B, HABP4, HYCC2, KDM4C, KLHL36, LGALS3BP, MAP2K2, MCF2L, NEIL1, NOTCH3, NUCB1, PIAS2, PPDPF, PPIC, PPIL4, PRSS16, R3HDM2, RALGAPA1, RNFT1, RPL18A, SLC31A1, SLC71A1, SQSTM1, SRP54, ST6GALNAC2, STXBP3, SUCO, TRAPPC12, UBR2, VPREB1, ZBTB25, ZNF133

Column: 41392_2024_1740_MOESM3_ESM.pdf-66-HIBADH
Genes (45): ABCD3, ACHE, AGO4, BACH1, BTBD8, DNM1, DNM3, EFHB, EFNB3, ETV1, FRA10AC1, GARRE1, GOLGA2, GOLGA8B, HYOU1, ICAM3, KLHL2, LCMT1, LMBR1, LOC102724197, LRCH1, MIDN, MSANTD4, NPAS1, NPIPB3, NUBPL, NUCB2, OSBP, PLEKHG4B, PLP1, POLR3GL, RDH11, RNF130, RNF185, SEZ6L2, SHMT2, SLC33A1, SMIM14, SPAG4, TRPC1, UMAD1, YIPF4, ZNF627, ZNF740, ZNF875

Column: 41392_2024_1740_MOESM3_ESM.pdf-67-COPB2
Genes (45): ACVR2B, ANAPC16, ARRDC1, BLTP3A, CAMK2B, CCDC50, CFAP96, CMAS, EPB41L1, FKBP8, FOXO1, FUOM, GAB2, GLMP, HIBCH, HYOU1, IGF1R, KCNE1, LRIG1, LYSMD3, MAP1B, MCL1, NR6A1, NUCB1, OPRL1, PIGF, PLA2G4C, PRKCZ, RIOK3, RRAGB, SCAMP1, SCRN1, SHISA4, SLC11A1, SLC15A4, SOS2, STX6, SYNGR3, TCEAL8, TRAPPC11, UBA6, UCP2, VPS37A, YARS1, ZNF264

Column: 41392_2024_1740_MOESM3_ESM.pdf-68-PAPOLG
Genes (44): ABCA8, ALG12, ATF3, BAIAP2L1, BAIAP3, BCL2L13, COQ8A, CUL4B, DENND2B, EMSY, ESYT2, FAM227A, FOXF1, GLIS2, IFT140, IGSF8, ITFG2, JAK2, LARS1, MORC3, MTF2, MYL6B, NOP9, NPIPB4, NT5M, PAXBP1, PNISR, POFUT2, PPM1B, RNF122, RPS15A, SAV1, SLC22A17, SYPL2, TBC1D8, TIPARP, TMEM192, TMEM68, TOMM7, TPRG1L, UBC, ZER1, ZFHX3, ZNF554

Column: 41392_2024_1740_MOESM3_ESM.pdf-69-RPL31
Genes (46): BCLAF1, BSG, CARHSP1, CCDC90B, CCSER2, CD58, CDK19, CUL7, DOK4, DUSP22, ELL3, GALNT6, GPX4, HECTD2, ICA1L, IGBP1, KCNN1, KICS2, MAT2A, NECTIN2, NPIPA7, PLOD1, PRAC2, PRELID3A, PROK1, PXYLP1, RAB1A, RAB3D, REEP6, RNF19A, RPLP1, RSRP1, RTN4RL1, SH3GLB1, SLC1A4, SLC25A40, SYNPO, TCP10L, THBS4, THRAP3, TRIM29, UPK3B, UPRT, USP45, WRN, ZNF483

Column: 41392_2024_1740_MOESM3_ESM.pdf-70-SDCBP
Genes (42): ACBD4, ACOX1, CLK3, DNER, FLCN, FNIP1, GAD1, HES4, HPR, HSBP1L1, LRRC37B, LTA4H, MCTP1, METRNL, MFSD8, MMP14, MMUT, MORN3, MRPS30, NBEA, OCEL1, PCMTD2, PLEKHH3, PLXND1, RGS14, RSRC2, SCFD1, SIAE, SMG1, SMIM11, SPATA6, SRPK2, TAS2R20, TDRD7, THSD1, TMEM42, TMEM59, WDR11, ZFP28, ZNF260, ZNF799, ZSWIM6

Column: 41392_2024_1740_MOESM3_ESM.pdf-71-ARG2
Genes (43): ABHD14B, ABRAXAS1, AFDN, ASB3, BCAS3, CARD19, CIB2, CORO1B, DNAJB5, DPP7, EIF4EBP1, ETHE1, FZD7, GAB1, IFITM3, INSR, KLK12, LARP6, LARP7, MAB21L2, MBTPS1, MRNIP, NCSTN, OVGP1, PARP12, PIM3, PRICKLE3, PRSS53, PSD3, REM2, RNF13, RNF144B, RUFY3, SCGB1C2, SLC41A2, SPIN3, TBC1D3C, USP49, VPS13A, WDR47, WRN, XKR6, ZNF485

Column: 41392_2024_1740_MOESM3_ESM.pdf-72-LOC149373_RP5-
Genes (45): ABLIM2, ABTB1, ANXA4, ARHGDIG, BMERB1, CCNL2, CLDN4, DGKD, EFR3A, FAHD2A, FOSB, GPCPD1, HGD, HIPK1, ITSN1, KCNE2, KHDRBS3, KIF7, MED20, MMP15, MRPL52, NAGA, NCOA7, NIT1, OAZ1, PDE9A, PITPNC1, PRKX, RAB3A, RBMS2, RILP, RIOX1, S1PR2, SGK2, SLC7A9, SNAI1, SPRY4, STRC, UBE2F, UNC119, ZMAT3, ZNF33B, ZNF350, ZNF517, ZNF678

Column: 41392_2024_1740_MOESM3_ESM.pdf-73-KMT2E
Genes (46): ABI2, ACKR2, ACOT13, ARHGAP8, ATP2A1, B3GALT5, CDR2L, CFAP70, CNPY1, DCP2, DEAF1, EGFL7, ENDOD1, FAM50A, FNBP1L, GALK2, GCLC, GNG7, GOLPH3L, GRAMD2B, KCNQ2, LAPTM4A, LNPEP, N4BP2L1, NFKBIZ, PMS2, POLR1D, PPP1R3B, PPP2R2C, PRDM16, PRPF18, PSG2, RAB3IP, SERINC3, SERP1, SH2D5, SLC2A4, SLC38A9, SNX14, SNX9, SPINT2, TESC, TMEM134, VOPP1, ZFAND1, ZNF655

Column: 41392_2024_1740_MOESM3_ESM.pdf-74-GADD45B
Genes (42): ABCA1, ABCA2, ACSL1, ASIC1, BBS9, C1S, C1orf50, CA13, CBLB, CD300A, CRBN, DGKA, DTWD1, EFNA3, EXOC1, FNDC4, GCH1, GH1, GHRHR, HMGCL, KCNK6, KNDC1, LMBR1, LRRC75B, LTBP4, MAGEC1, MAP3K12, PPM1B, PRAMEF25, PRR27, SEC61G, SHOC1, SLC6A16, SMIM29, TAGAP, TOX2, TRAK2, TRAPPC4, VRK3, ZNF284, ZNF329, ZNF606

Column: 41392_2024_1740_MOESM3_ESM.pdf-75-RAPGEF4
Genes (7): AKT3, AOC2, ATP9A, CADM4, ECI1, PDZK1, PPM1N
